Paper: PMC3974670
Source: Rummagene, which extracts columns of genes from supplementary tables. Genes are given as human symbols even where the study used another organism, and not in the table's order.

Column: pone.0090231.s004.doc-1-siRNA_name; pone.0090231.s004.doc-2-Gene_name
Caption: USA. All reactions were run in triplicate and the primer sequences were listed in **Table S1**  Oligos used in this study.(DOC)  Click here for additional data file
Genes (7): RBBP4, EZH2, RBBP7, EED, ARHGEF7, RBBP5, HDAC1
